Paper: PMC3697414
Source: Rummagene, which extracts columns of genes from supplementary tables. Genes are given as human symbols even where the study used another organism, and not in the table's order.

Column: MI2013-342931.nxml--TLR
Caption: Some of the exogenous and endogenous ligands of TLR are listed in **Table 2**  Exogenous and endogenous ligands of toll-like receptorsTLR4TLR1 and TLR2TLR2 and TLR6TLR2TLR3TLR7 and TLR8TLR5TLR9TLR2; TLR4; TLR4 and TLR6TLR4TLR2TLR7
Genes (6): TLR2, TLR3, TLR4, TLR5, TLR7, TLR9
